Source: Rummagene, which extracts columns of genes from supplementary tables. Genes are given as human symbols even where the study used another organism, and not in the table's order.

Genes (5): QPCT, HYCC1, PC, GC, FBN2
Column: 12957_2025_Article_3779.nxml-Table_1-Cancertype; 12957_2025_3779_MOESM1_ESM.docx-0-Tumor_Type

Paper: PMC11963618
